Source: Rummagene, which extracts columns of genes from supplementary tables. Genes are given as human symbols even where the study used another organism, and not in the table's order.

Genes (1490): AACS, AARS2, ABCB9, ABCC10, ABCC5, ACACA, ACBD7, ACLY, ACP4, ACTL6A, ACTR6, ACYP1, ADAM11, ADAMTS20, ADAMTS6, ADAT2, ADCY6, ADM2, AFF2, AFP, AGAP1, AGBL5, AGO1, AGO2, AGPAT4, AJM1, ALG6, ALX3, AMH, ANAPC4, ANAPC7, ANGPT2, ANKLE1, ANKLE2, ANKRD13B, ANKRD27, ANKRD45, ANKRD52, ANKRD65, ANKS1B, ANLN, ANP32E, APLN, APOBEC3B, AQP10, ARFGEF3, ARHGAP11A, ARHGAP19, ARHGAP33, ARHGAP39, ARHGEF2, ARHGEF39, ARID3A, ARID3B, ARIH2, ARL6IP6, ARPIN, ARTN, ASB11, ASB16, ASF1B, ASPM, ASRGL1, ASXL1, ATAD2, ATAD5, ATAT1, ATP1A1, ATP6V0D2, ATP6V1C2, ATP6V1E2, ATXN7L3, AUNIP, AURKA, AURKB, AXDND1, B4GALNT2, B4GALT4, BAIAP2L2, BAK1, BARD1, BCORL1, BEND3, BEST4, BFSP1, BFSP2, BICDL1, BICRA, BIRC5, BLM, BLTP2, BLTP3A, BMF, BORA, BPIFA2, BRCA1, BRCA2, BRD8, BRD9, BRI3BP, BRICD5, BRINP3, BRIP1, BRME1, BSND, BTG3, BTNL8, BUB1, BUB1B, BUB3, C12orf56, C12orf75, C17orf75, C18orf54, C1QL1, C1QL4, C20orf96, C21orf58, C4orf46, C5orf34, C9orf40, CABIN1, CABLES2, CABP7, CAD, CALCB, CALCR, CANT1, CAPN12, CAPN15, CASC3, CASKIN1, CASP2, CASP3, CAVIN4, CBFA2T2, CBX1, CBX2, CBX3, CBX4, CBX5, CBY2, CCDC112, CCDC138, CCDC142, CCDC150, CCDC163, CCDC18, CCDC180, CCDC185, CCDC28B, CCDC34, CCDC40, CCDC43, CCDC77, CCDC88A, CCDC93, CCDC97, CCNA2, CCNB1, CCNB2, CCNE1, CCNE2, CCNF, CCNI2, CCR10, CCSAP, CCT2, CCT5, CCT6A, CD109, CDAN1, CDC20, CDC23, CDC25A, CDC25B, CDC25C, CDC45, CDC6, CDC7, CDCA2, CDCA3, CDCA4, CDCA5, CDCA7, CDCA7L, CDCA8, CDH12, CDH24, CDH8, CDH9, CDIN1, CDK1, CDK16, CDK2, CDK4, CDK5R1, CDK5RAP2, CDKAL1, CDKN2A, CDKN2B, CDKN2C, CDKN3, CDT1, CDX2, CELA3A, CELF4, CELSR3, CENPA, CENPE, CENPF, CENPH, CENPI, CENPK, CENPL, CENPM, CENPN, CENPO, CENPP, CENPQ, CENPU, CENPW, CEP128, CEP131, CEP152, CEP162, CEP164, CEP19, CEP250, CEP41, CEP55, CEP72, CEP78, CEP83, CEP85, CEP95, CERS1, CFAP144, CFAP43, CFAP45, CFAP61, CHAF1A, CHAF1B, CHD1L, CHEK1, CHEK2, CHFR, CHGA, CHKA, CHML, CHP2, CHRNA5, CHRNB2, CHRND, CHTF18, CIB2, CIP2A, CIT, CIZ1, CKAP2, CKAP2L, CKAP4, CKAP5, CKS1B, CKS2, CLCN2, CLCN7, CLDN18, CLEC2L, CLGN, CLK2, CLSPN, CLUL1, CLVS2, CNGB3, CNIH2, CNOT10, CNOT11, CNOT3, CNOT6, CNOT9, CNPY4, CNTN5, CNTNAP1, COA1, COCH, COIL, COL24A1, COLGALT1, COMMD2, CORO2A, COXFA4L2, COXFA4L3, CPAP, CPSF6, CRAMP1, CREG2, CROCC, CS, CSE1L, CSMD3, CSNK1D, CSNK1E, CSNK1G1, CSNK2A1, CSPG5, CSTF2, CTNNAL1, CTSV, CUL7, CUZD1, CWC27, CYB561D1, CYB5R5, CYP19A1, CYP27B1, CYP2R1, CYP2W1, DAND5, DARS2, DBF4, DBF4B, DCAF16, DCAF4L1, DCLRE1B, DCLRE1C, DCP2, DCST1, DCUN1D2, DDIAS, DDN, DDX11, DDX55, DEGS1, DEK, DENND4B, DEPDC1, DEPDC1B, DGKD, DHDH, DHRS13, DHX34, DHX37, DHX57, DIAPH3, DKC1, DKK1, DLGAP5, DLK2, DLX5, DLX6, DMBT1, DMC1, DNA2, DNAAF5, DNAH3, DNAH8, DNAJB13, DNAJC6, DNAJC9, DNASE1, DNM1L, DNMT1, DNMT3A, DNMT3B, DOCK3, DONSON, DOT1L, DPF1, DPF2, DPH2, DQX1, DRC10, DROSHA, DRP2, DSCC1, DSN1, DTL, DUOX1, DUSP9, DVL2, DVL3, DYM, DYNC1H1, DYNLT2, DYRK2, E2F1, E2F2, E2F3, E2F6, E2F7, E2F8, ECT2, EDC3, EDRF1, EED, EFCAB11, EFCAB7, EFHC1, EFHC2, EFTUD2, EGF, EHMT2, EID2B, ELOVL3, EME1, EMX1, ENAH, ENOPH1, ENPP6, ENTPD2, EPHX4, EPPK1, EPS15L1, EPS8L3, ERC2, ERCC6L, ERFE, ERVK3-1, ERVMER34-1, ESCO2, ESM1, ESPL1, EVPL, EVX1, EXO1, EXO5, EXOC6, EXOG, EYA1, EYA4, EZH2, FAAP24, FABP5, FABP6, FADS1, FADS2, FAM110A, FAM111A, FAM111B, FAM131A, FAM219A, FAM220A, FAM222A, FAM222B, FAM241B, FAM24B, FAM81A, FANCA, FANCB, FANCD2, FANCE, FANCF, FANCG, FANCI, FANCL, FATE1, FBF1, FBXL18, FBXL19, FBXO43, FBXO45, FBXO46, FBXO5, FEN1, FER1L5, FEZF1, FGD1, FHAD1, FIGNL1, FIRRM, FLRT1, FLVCR1, FMN2, FMO1, FOCAD, FOXD2, FOXH1, FOXJ1, FOXK1, FOXK2, FOXM1, FOXN4, FRS3, FSD1L, FUBP1, FUNDC1, FUS, FUT2, G6PD, GABRE, GABRG2, GABRQ, GAL3ST1, GAREM2, GAS2L3, GCN1, GDAP1, GDPD1, GDPD3, GEMIN2, GGA2, GGA3, GINS1, GINS2, GINS3, GINS4, GIT1, GJA10, GLDN, GLMN, GLP1R, GMEB2, GMNN, GMPS, GNAZ, GNGT1, GNPDA1, GOLGA3, GOLGA6L9, GOLT1B, GPATCH1, GPC2, GPC3, GPC5, GPD2, GPR107, GPR137C, GPR158, GPR19, GPRIN1, GPSM2, GRAMD1A, GRIA2, GRIK2, GRIK4, GRK6, GRM4, GRM7, GRPEL2, GSDMC, GSTT2, GTF2H4, GTF2IRD1, GTPBP2, GTPBP3, GTPBP4, GTSE1, H1-4, H2AC13, H2AX, H2AZ1, H2AZ2, H2BC18, H2BC9, H4C5, H4C8, HAPLN1, HASPIN, HAT1, HAUS1, HAUS3, HAUS5, HAUS6, HAVCR1, HCFC1, HDAC1, HDAC4, HEATR6, HELLS, HIC2, HJURP, HMGA1, HMGA2, HMGB2, HMGN1, HMGN2, HMGXB3, HMMR, HNRNPA1, HNRNPH1, HNRNPR, HOXA10, HOXA11, HOXA13, HOXB13, HOXD4, HPDL, HPS3, HROB, HSF2, HSF2BP, HSPA14, HTR4, HYLS1, IARS1, IBSP, IFT172, IFT52, IFT56, IFT80, IGF2BP1, IGF2BP2, IGF2BP3, IGSF1, IGSF3, IKBIP, IL12A, ILDR2, ILF3, INAVA, INCENP, INKA2, INPPL1, INSC, INSRR, INTS7, INTS8, IP6K1, IP6K2, IPO9, IQCB1, IQCC, IQGAP3, ISL2, ITFG2, ITGB3BP, ITPKA, JADE2, JRK, KASH5, KCNC1, KCNH5, KCNK9, KCNMB3, KCNN1, KCTD6, KCTD7, KHDC1, KHDC4, KHSRP, KIAA1586, KIAA1614, KIF11, KIF14, KIF15, KIF18A, KIF18B, KIF20A, KIF20B, KIF23, KIF24, KIF2A, KIF2C, KIF4A, KIF5A, KIF7, KIFC1, KIFC2, KIRREL2, KLC2, KLHL23, KMT2B, KMT5A, KMT5C, KNL1, KNOP1, KNSTRN, KNTC1, KPNA2, KPNA7, KPNB1, KRABD3, KREMEN2, KRT20, L3MBTL1, LAPTM4B, LARGE2, LARP4B, LASP1, LBR, LCLAT1, LHFPL3, LHX4, LIG1, LIG3, LIN28B, LIN9, LLGL1, LMNB1, LMNB2, LRFN5, LRP11, LRP4, LRR1, LRRC1, LRRC37A, LRRC37B, LRRC42, LRRC59, LSM11, LSM14B, LTO1, LUC7L3, LYG2, LYPD1, LYPD6, LYSMD4, LZTS2, MACIR, MACROD2, MACROH2A1, MAD2L1, MAEL, MAFA, MAFG, MAMSTR, MAP3K15, MAP3K9, MAP4K4, MAP7D2, MAPK8IP2, MARK4, MAST2, MASTL, MAVS, MCIDAS, MCM10, MCM2, MCM3, MCM4, MCM5, MCM6, MCM7, MCM8, MCOLN3, MDC1, MDK, MED20, MED24, MELK, MEP1A, MESP2, METTL21A, METTL3, MEX3A, MGME1, MICB, MIOX, MIS18A, MITD1, MKI67, MKRN2OS, MKRN3, MLLT11, MLLT6, MMD, MMP1, MMS22L, MND1, MNMIP1, MNS1, MPP2, MPP3, MRE11, MSH2, MSH5, MSH6, MSI1, MTA3, MTBP, MTCL2, MTF2, MTFR2, MTMR7, MTNAP1, MTRFR, MVB12B, MXD3, MYB, MYBL1, MYBL2, MYCN, MYEF2, MYO19, MYO1A, MZT1, NAA25, NAA40, NAALAD2, NAALADL1, NANOS1, NANP, NASP, NCAPD2, NCAPG, NCAPG2, NCAPH, NCBP2, NCOA5, NCOR2, NDC1, NDC80, NDE1, NDOR1, NDRG1, NDRG3, NEB, NECTIN1, NEIL3, NEK2, NEMP1, NEMP2, NEURL3, NFATC2IP, NFRKB, NFYA, NHSL3, NKX3-2, NONO, NPAS2, NPC1, NPIPA1, NPLOC4, NR0B1, NR2C1, NR6A1, NRAS, NRCAM, NREP, NRM, NRSN2, NSD2, NT5DC2, NT5DC3, NT5DC4, NUAK1, NUDT17, NUF2, NUP107, NUP155, NUP188, NUP205, NUP210, NUP37, NUP42, NUP43, NUP62, NUP62CL, NUP85, NUP93, NUSAP1, NVL, NWD2, NXPH4, OFD1, OIP5, OLFM3, OPN1SW, OR2B6, ORC1, ORC2, ORC6, OSBP2, OSBPL3, OTUD3, OTX1, P2RX4, P3H1, P3H4, PABIR2, PABPC1L, PACC1, PACSIN1, PAGE1, PAK1, PAK4, PALB2, PALS2, PAPSS1, PAQR4, PARD6G, PARP1, PARP2, PARPBP, PASK, PBK, PBX2, PCDHA1, PCLAF, PCNA, PDE7A, PDGFRL, PDIA2, PDSS1, PDZD7, PEA15, PEG10, PFKFB4, PGBD1, PGS1, PHEX, PHF19, PHTF2, PIDD1, PIF1, PIGS, PIGX, PIMREG, PIP4K2B, PIP5KL1, PITX1, PITX2, PKD1, PKMYT1, PKN3, PLAGL2, PLCB1, PLCB3, PLCD4, PLCG1, PLCH1, PLCXD1, PLEKHA8, PLEKHG6, PLEKHH1, PLEKHH3, PLEKHS1, PLK1, PLK4, PLOD2, PLP2, PLXNC1, PM20D2, PNCK, POC1A, POC5, POGLUT2, POLA1, POLA2, POLD1, POLD3, POLE, POLE2, POLE3, POLG2, POLQ, POLR1A, POP1, POU2AF3, POU2F1, POU3F2, POU5F1, PPFIA4, PPM1E, PPP1CC, PPP1R37, PPP2R5D, PPP4R1, PPP6R1, PRAME, PRC1, PRELID2, PRELID3B, PRIM1, PRIM2, PRIMPOL, PRKCD, PRKCI, PRKDC, PRMT3, PROCA1, PROKR1, PRPF3, PRPF38A, PRR11, PRR19, PRR36, PRRC2A, PRRT2, PRTFDC1, PRXL2B, PSIP1, PSMC3IP, PSMD10, PSMD2, PSME3, PSPC1, PSPH, PSRC1, PTMA, PTPDC1, PTPN20, PTPN23, PTTG1, PUS7, PXYLP1, PYCR1, QRICH2, QSOX2, R3HDM1, RAB11FIP4, RAB3B, RACGAP1, RAD1, RAD18, RAD51, RAD51AP1, RAD51B, RAD51C, RAD51D, RAD54B, RAD54L, RAD9A, RADX, RAE1, RAN, RAP2A, RAPGEFL1, RASSF3, RAVER2, RBBP4, RBBP7, RBBP8, RBL1, RBM17, RBM19, RBM28, RBM3, RCAN3, RCC1, RCC2, RCCD1, RCE1, RCN2, RDM1, RECQL4, REEP4, RELL2, REXO5, RFC2, RFC3, RFC4, RFC5, RFWD3, RFX5, RFX6, RGP1, RGS17, RHEBL1, RHEX, RHNO1, RHOF, RIBC2, RIMS2, RIMS3, RIPPLY2, RIPPLY3, RIT1, RMI1, RMI2, RNASEH2A, RNF144A, RNF157, RNF186, RNF2, RNF213, RNF216, RNF26, RNF34, RNF8, RNFT2, ROBO1, RPA1, RPAP1, RPIA, RPTOR, RRM1, RRM2, RSRC1, RTKN2, RUBCN, RUMY1, RUMY2, RUMY3, RUMY4, RUNDC1, RUSC1, S100PBP, SACK1D, SAE1, SALL2, SALL4, SAMD4B, SAMTOR, SANBR, SAP130, SAP30, SAPCD1, SAPCD2, SASS6, SBF1, SBK1, SCAMP5, SCARA3, SCMH1, SCML2, SCN1A, SEMA4F, SEPTIN3, SEPTIN8, SEPTIN9, SERPINI1, SET, SEZ6, SFI1, SFN, SFPQ, SFR1, SFSWAP, SGCE, SGO1, SGO2, SH2D6, SHCBP1, SHKBP1, SHOX2, SIPA1L3, SIRAL2, SIX1, SIX2, SIX4, SKA1, SKA2, SKA3, SKP2, SLBP, SLC12A9, SLC1A4, SLC22A15, SLC22A5, SLC25A19, SLC25A35, SLC26A11, SLC26A2, SLC26A6, SLC2A5, SLC34A3, SLC35D4, SLC35E3, SLC36A1, SLC38A12, SLC6A14, SLC7A10, SLC9D1, SLF1, SLX4, SMAP1, SMARCA4, SMARCC1, SMARCD1, SMARCE1, SMC1B, SMC2, SMPD4, SMPDL3B, SNRPA1, SNX22, SOCS7, SORCS1, SOSTDC1, SOX12, SP8, SPAG5, SPATC1, SPATC1L, SPATS2, SPATS2L, SPC24, SPC25, SPDL1, SPEF2, SPINDOC, SPINK5, SPTAN1, SREBF2, SRGAP2, SRPK1, SRSF12, SRSF9, SSH2, SSR1, SSRP1, SSTR3, ST6GALNAC2, STAMBPL1, STAR, STEAP1B, STIL, STIP1, STK11IP, STK26, STK31, STK35, STMN1, STMND1, STOX1, STRBP, STRIP2, STRN4, STT3A, STX16, STX1A, STX6, STXBP4, SUCO, SULT1C2, SUPT16H, SUV39H2, SYNGR4, TAC3, TACC3, TAF1B, TAOK2, TBC1D16, TBC1D22B, TBC1D31, TBX19, TCEANC2, TCF19, TCF3, TCF7L1, TCHP, TCOF1, TCTN2, TDG, TDP1, TDRD5, TDRKH, TEAD3, TEDC2, TERT, TESK1, TESMIN, TET1, TEX10, TEX19, TFAP2E, TFAP4, TFDP1, TFRC, THOC1, TICRR, TIGD1, TIGD3, TIGD7, TIMELESS, TIPIN, TJAP1, TK1, TKTL1, TLCD3B, TLDC2, TLX2, TM4SF20, TMC7, TMEM106C, TMEM107, TMEM120B, TMEM145, TMEM164, TMEM201, TMEM237, TMEM38B, TMEM94, TMEM98, TMIE, TMPO, TMPRSS15, TNFSF4, TNPO2, TONSL, TOP2A, TOP6BL, TOPBP1, TOR3A, TP73, TPGS2, TPH1, TPM3, TPX2, TRAF5, TRAIP, TRAM1L1, TRIM17, TRIM24, TRIM25, TRIM31, TRIM37, TRIM45, TRIM59, TRIM65, TRIM67, TRIM71, TRIP13, TRMT6, TROAP, TRPC1, TRPM5, TSC1, TSPEAR, TTC13, TTF2, TTK, TTLL4, TTLL5, TTLL6, TUBA1B, TUBA1C, TUBA3E, TUBB, TUBB4A, TUBD1, TUBG1, TUBG2, TUFT1, TUG1, TULP3, TYMS, UBA2, UBAP2, UBAP2L, UBE2C, UBE2E1, UBE2O, UBE2S, UBE2T, UBE2Z, UBE3D, UBTD2, UCK2, UGT1A10, UGT1A7, UGT3A2, UGT8, UHRF1, UNC119B, UNG, UNK, UPF3A, UPF3B, UPK3A, USP1, USP14, USP21, USP22, USP49, UTP18, UTP6, UTS2B, UXS1, VAMP1, VASH2, VIL1, VPS11, VPS37C, VRK1, VSIG10, VWA5B2, WASF1, WASF2, WASHC2C, WDCP, WDHD1, WDR45B, WDR54, WDR62, WDR76, WDR90, WHRN, XPO1, XPO5, XPOT, XPR1, XRCC1, XRCC2, XRCC3, YAE1, YEATS2, YJEFN3, YWHAQ, ZBED4, ZBED5, ZBED8, ZBTB12, ZBTB40, ZBTB45, ZCCHC3, ZFAT, ZFP62, ZFP64, ZFP69, ZFP69B, ZFPL1, ZGRF1, ZIC2, ZIC4, ZIC5, ZKSCAN3, ZKSCAN4, ZMIZ2, ZMYM3, ZMYND10, ZMYND8, ZNF101, ZNF133, ZNF138, ZNF142, ZNF195, ZNF202, ZNF213, ZNF229, ZNF233, ZNF239, ZNF248, ZNF26, ZNF273, ZNF286A, ZNF296, ZNF30, ZNF300, ZNF335, ZNF341, ZNF35, ZNF354A, ZNF382, ZNF385C, ZNF473, ZNF496, ZNF512, ZNF512B, ZNF514, ZNF519, ZNF530, ZNF534, ZNF544, ZNF556, ZNF57, ZNF572, ZNF589, ZNF605, ZNF607, ZNF618, ZNF620, ZNF646, ZNF652, ZNF669, ZNF678, ZNF681, ZNF682, ZNF695, ZNF71, ZNF711, ZNF726, ZNF730, ZNF736, ZNF738, ZNF74, ZNF740, ZNF75A, ZNF764, ZNF77, ZNF782, ZNF783, ZNF785, ZNF789, ZNF792, ZNF8, ZNF84, ZNF891, ZNF90, ZNF93, ZSCAN16, ZSCAN20, ZSCAN26, ZSCAN9, ZSWIM5, ZWILCH, ZWINT, ZYG11A
Column: Table2.xlsx-Table_S2-1-Unnamed_7

Genes (1133): ABCA13, ABCD2, ABI3, ABRACL, ACAP1, ACP5, ACRBP, ACSS1, ACTB, ADA, ADA2, ADAM19, ADAM28, ADAM8, ADAMDEC1, ADAP2, ADCY7, ADD2, ADGRE1, ADGRE2, ADGRE3, ADGRE5, ADPRH, ADTRP, AGAP2, AIF1, AIM2, AKAP5, AKNA, AKR1B1, ALOX5, ALOX5AP, ALPK1, AMIGO2, AMPD3, ANK1, ANK2, ANKRD22, ANKRD44, ANXA1, ANXA5, AOAH, AP1S2, APOBEC3A, APOBEC3C, APOBEC3D, APOBEC3F, APOBEC3G, APOBEC3H, APOBR, APOL3, APOL4, ARAP2, ARHGAP15, ARHGAP17, ARHGAP18, ARHGAP25, ARHGAP27, ARHGAP30, ARHGAP4, ARHGAP45, ARHGAP9, ARHGDIB, ARHGEF3, ARHGEF6, ARID5B, ARL11, ARL4C, ARMCX1, ARPC2, ARRB1, ARRB2, ASAH1, ASB2, ASCL2, ASPHD2, ATP1A3, ATP2A3, ATP6V1B2, ATP8A1, ATP8B4, AXL, B2M, B3GALT2, B3GALT4, B3GNT7, BANK1, BASP1, BATF, BATF2, BATF3, BCAT1, BCL11B, BCL2, BCL2A1, BCL2L14, BCO1, BEND4, BIN2, BIRC3, BIRC7, BLK, BMP2K, BTG2, BTK, BTLA, C11orf21, C16orf54, C19orf38, C1QA, C1QB, C1QC, C1orf162, C1orf54, C3AR1, C5AR1, CABP4, CACNA2D4, CADM3, CALHM6, CAMK4, CAPG, CARD11, CARD16, CARD6, CARD9, CARMIL2, CASP1, CASP10, CASP4, CASS4, CCDC136, CCDC88B, CCDC88C, CCL13, CCL17, CCL18, CCL19, CCL2, CCL22, CCL24, CCL3, CCL3L3, CCL4, CCL4L2, CCL5, CCL8, CCND2, CCND3, CCR1, CCR2, CCR4, CCR5, CCR6, CCR7, CCRL2, CD101, CD160, CD163, CD163L1, CD180, CD19, CD1A, CD1B, CD1C, CD1E, CD2, CD200R1, CD207, CD209, CD22, CD226, CD244, CD247, CD27, CD274, CD28, CD300A, CD300C, CD300E, CD300LB, CD300LF, CD33, CD37, CD38, CD3D, CD3E, CD3G, CD4, CD40, CD40LG, CD44, CD48, CD5, CD52, CD53, CD6, CD68, CD69, CD7, CD70, CD72, CD74, CD79A, CD79B, CD80, CD83, CD84, CD86, CD8A, CD8B, CD96, CDC42SE2, CDHR1, CEACAM21, CELF2, CEP85L, CERKL, CFD, CGAS, CHI3L2, CHIT1, CHN1, CHST11, CHST2, CIITA, CLEC10A, CLEC12A, CLEC2B, CLEC2D, CLEC4A, CLEC4E, CLEC4F, CLEC5A, CLEC7A, CLEC9A, CLIC2, CLIP4, CLMP, CMKLR1, CMTM3, CMTM7, CNR2, COLEC12, COMMD8, CORO1A, COTL1, CPNE5, CPVL, CR1, CR1L, CR2, CRIP1, CRTAM, CRYBB1, CRYBG1, CSF1, CSF1R, CSF2RA, CSF2RB, CSF3R, CSK, CST7, CTLA4, CTSB, CTSC, CTSS, CTSW, CX3CR1, CXCL10, CXCL11, CXCL13, CXCL9, CXCR3, CXCR4, CXCR6, CYBA, CYBB, CYP2S1, CYRIA, CYSLTR1, CYTH4, CYTIP, DAB2, DAPP1, DCDC1, DCSTAMP, DEF6, DENND2D, DENND3, DERL3, DES, DGKA, DGKG, DHRS9, DLEU7, DNAJC5B, DNASE2B, DOCK10, DOCK11, DOCK2, DOCK8, DOK1, DOK2, DOK3, DPEP1, DPEP2, DPEP3, DRAM1, DTHD1, DUSP2, DUSP4, DUSP5, EBI3, EHBP1L1, EID3, EIF4E3, EMB, EMILIN2, EMP3, EOMES, EPB41L2, EPB41L3, EPSTI1, ERAP2, ETS1, ETV5, ETV6, ETV7, EVI2A, EVI2B, EVL, EZR, F13A1, F2RL2, FABP3, FAIM2, FAM124A, FAM78A, FASLG, FBN2, FCER1G, FCER2, FCGBP, FCGR1A, FCGR2A, FCGR2B, FCGR3A, FCGR3B, FCHO1, FCHSD1, FCHSD2, FCMR, FCN1, FCRL1, FCRL2, FCRL3, FCRL5, FCRL6, FCRLA, FERMT3, FFAR2, FGD2, FGD3, FGFBP2, FGL2, FGR, FLI1, FLT3, FLT3LG, FMN1, FMNL1, FNBP1, FOLR2, FOXP3, FPR1, FPR2, FPR3, FSD1, FUT7, FUT8, FXYD5, FYB1, GAB3, GAL3ST4, GALNT6, GALNT8, GAPT, GAS7, GATA3, GBGT1, GBP1, GBP4, GBP5, GCA, GCNT1, GCSAM, GFI1, GFRA2, GGTA1, GIMAP1, GIMAP2, GIMAP4, GIMAP5, GIMAP6, GIMAP7, GIMAP8, GLIPR1, GLIPR2, GMFG, GMIP, GNA15, GNAI2, GNB4, GNG2, GNGT2, GNLY, GP1BA, GPNMB, GPR132, GPR171, GPR174, GPR18, GPR183, GPR34, GPR55, GPR65, GPR68, GPR82, GPR84, GPR85, GPRIN3, GPSM3, GRAP2, GRK2, GSDMA, GSN, GSTP1, GYG1, GYPC, GZMA, GZMB, GZMH, GZMK, GZMM, HACD4, HAPLN3, HAVCR2, HBEGF, HCAR2, HCAR3, HCK, HCLS1, HCST, HDAC9, HELB, HENMT1, HIVEP3, HK1, HK3, HLA-A, HLA-B, HLA-C, HLA-DMA, HLA-DMB, HLA-DOA, HLA-DOB, HLA-DPA1, HLA-DPB1, HLA-DQA1, HLA-DQA2, HLA-DQB1, HLA-DQB2, HLA-DRA, HLA-DRB1, HLA-DRB5, HLA-E, HLA-F, HLA-G, HMOX1, HMSD, HOPX, HPGDS, HPSE, HRH1, HS3ST2, HS3ST3A1, HSH2D, HTR7, HTRA4, HVCN1, ICAM1, ICAM2, ICAM3, ICOS, IDO1, IFI16, IFI30, IFITM1, IFNAR2, IFNG, IGLL5, IGSF21, IGSF6, IKZF1, IKZF2, IKZF3, IL10, IL10RA, IL12RB1, IL15, IL15RA, IL16, IL18, IL18BP, IL18RAP, IL1B, IL21R, IL24, IL27RA, IL2RA, IL2RB, IL2RG, IL4I1, IL6, IL7, IL7R, INAFM2, INPP4B, INPP5D, INTS6L, IPCEF1, IRAG2, IRAK3, IRF1, IRF4, IRF8, ISG20, ITGA4, ITGAD, ITGAL, ITGAM, ITGAX, ITGB2, ITGB7, ITK, ITM2A, ITPRIPL1, JAK2, JAK3, JAKMIP1, JAML, JCHAIN, JPH4, JSRP1, KBTBD8, KCNA3, KCNAB2, KCNJ10, KCNJ5, KCNK6, KCNMB1, KCNMB4, KCNN4, KCTD12, KEL, KIR2DL4, KLHDC7B, KLHL6, KLRB1, KLRD1, KLRF1, KLRG1, KLRK1, L1CAM, LACC1, LAG3, LAIR1, LAIR2, LAMP3, LAPTM5, LAT2, LAX1, LCK, LCP1, LCP2, LDHB, LFNG, LGALS2, LGALS3BP, LGALS9, LGMN, LHFPL2, LILRA1, LILRA2, LILRA4, LILRA5, LILRA6, LILRB1, LILRB2, LILRB3, LILRB4, LIMD2, LIPA, LIPM, LOXL3, LPAR5, LPAR6, LPXN, LRCH2, LRRC25, LRRC8C, LRRK1, LSP1, LST1, LTA, LTB, LY75, LY86, LY9, LY96, LYL1, LYN, LYPD5, M1AP, MAL, MAP4K1, MAP7D3, MARCHF1, MARCKS, MATK, MAX, MBD2, MCEMP1, MCOLN2, MCUB, ME1, MED12L, MEFV, MEI1, METRNL, MFNG, MICAL1, MILR1, MIXL1, MLC1, MLKL, MLLT3, MMP12, MMP19, MMP25, MMP3, MMP9, MNDA, MOB3A, MOB3C, MPEG1, MPO, MPP1, MR1, MRC1, MS4A1, MS4A14, MS4A4A, MS4A6A, MS4A7, MSC, MSN, MSR1, MTCP1, MTHFD2, MX2, MYBPC3, MYEOV, MYO1F, MYO1G, MYO5A, MYZAP, MZB1, NABP1, NAGK, NBDY, NCF1, NCF2, NCF4, NCKAP1L, NCR1, NCR3, NECAP2, NEFH, NEGR1, NELL2, NFAM1, NFATC1, NFATC2, NFKBID, NIBAN3, NKG7, NLRC3, NLRC4, NLRC5, NLRP1, NLRP2, NLRP3, NMI, NOD2, NPL, NRIP3, NRROS, NSG1, NTNG2, NXPE3, ODF2L, OGFRL1, OPRL1, OR2I1, OSCAR, OSM, OSMR, OTOA, OTOF, OTULINL, P2RX1, P2RX5, P2RY10, P2RY12, P2RY13, P2RY14, P2RY6, P2RY8, PADI2, PAG1, PARP15, PARP8, PARVG, PATL2, PAX5, PBX4, PCED1B, PDCD1, PDCD1LG2, PDE1B, PDE4A, PDE4B, PDE4D, PDE6B, PDE6G, PDK3, PHACTR1, PHF11, PHTF1, PIK3CD, PIK3CG, PIK3IP1, PIK3R5, PIK3R6, PILRA, PIM2, PINLYP, PIP4K2A, PIP5K1B, PKHD1L1, PLA2G15, PLA2G2D, PLA2G4A, PLA2G7, PLAAT4, PLAC8, PLAU, PLAUR, PLB1, PLBD1, PLCB2, PLD4, PLEK, PLEKHA2, PLEKHA4, PLEKHO1, PLEKHO2, PLSCR1, PLTP, PM20D1, PMAIP1, PML, PNOC, POMC, POU2AF1, POU2F2, PPM1M, PPM1N, PPP1R16B, PPP1R18, PPP1R9B, PPP2R2B, PPT1, PRAM1, PRDM1, PRDM8, PREX1, PRF1, PRKCB, PRKCH, PRKCQ, PRMT6, PRNP, PRUNE2, PSAP, PSMB10, PSMB8, PSMB9, PSTPIP1, PTAFR, PTCH2, PTGDR, PTGER2, PTGER4, PTGS1, PTK2B, PTPN22, PTPN6, PTPN7, PTPRC, PTPRO, PYHIN1, RAB20, RAB31, RAB33A, RAB38, RAB39B, RAB3IL1, RAB42, RAB7B, RAB8B, RAC2, RALGDS, RAP2B, RARRES1, RASA3, RASAL3, RASGRP1, RASGRP2, RASGRP4, RASSF2, RASSF5, RCSD1, REC8, RELT, RENBP, RGL1, RGL4, RGS1, RGS10, RGS13, RGS18, RGS19, RGS2, RHOH, RILPL2, RIPK3, RIPOR2, RNASE1, RNASE2, RNASE6, RNF122, RNF135, RNF166, RNF175, RNF19B, RORB, RPS6KA1, RTN1, RUBCNL, RUFY4, RUNX1, RUNX2, RUNX3, RYR1, S100A4, S100A8, S100A9, S100B, S1PR4, S1PR5, SAMD3, SAMD9, SAMD9L, SAMHD1, SAMSN1, SASH3, SCIMP, SCLT1, SCML4, SCN1B, SCPEP1, SDC3, SEC14L1, SECTM1, SELL, SELPLG, SEMA3D, SEMA4A, SEMA4D, SEPTIN1, SERPINB9, SFMBT2, SFT2D1, SGTB, SH2D1A, SH2D1B, SH2D2A, SH3BGRL, SH3BP1, SH3KBP1, SHISAL2A, SIDT1, SIGLEC1, SIGLEC10, SIGLEC11, SIGLEC12, SIGLEC14, SIGLEC7, SIGLEC8, SIGLEC9, SIRPB1, SIRPB2, SIRPG, SIT1, SKAP1, SLA, SLA2, SLAMF1, SLAMF6, SLAMF7, SLAMF8, SLC15A2, SLC15A3, SLC16A5, SLC16A6, SLC1A3, SLC20A1, SLC2A3, SLC37A2, SLC38A5, SLC43A2, SLC4A10, SLC4A8, SLC7A7, SLC7A8, SLC8A1, SLC9A9, SLFN11, SLFN12, SLFN12L, SLFN5, SMTNL1, SNAI3, SNX20, SNX7, SOCS1, SOWAHD, SP110, SP140, SP140L, SPESP1, SPI1, SPIB, SPIC, SPN, SPNS3, SPOCK2, SPTSSB, SRGN, ST3GAL5, ST6GALNAC4, ST6GALNAC5, ST8SIA1, ST8SIA4, STAB1, STAC, STAC3, STAP1, STAT1, STAT4, STAT5A, STK10, STK17A, STK17B, STX11, STYK1, SYK, SYN1, SYTL1, SYTL3, TAF4B, TAGAP, TAP1, TAP2, TAPBP, TAS1R3, TASL, TBC1D1, TBC1D10C, TBX21, TBXAS1, TCAF2, TCHH, TCL1A, TCN2, TDRD6, TENT5C, TESPA1, TFEC, TFF2, THEMIS, THEMIS2, TIFAB, TIGAR, TIGIT, TIMD4, TIPE2, TLE4, TLR1, TLR10, TLR2, TLR4, TLR6, TLR7, TLR8, TM6SF1, TMC8, TMEM106A, TMEM121B, TMEM154, TMEM229B, TMEM243, TMEM255A, TMEM26, TMEM273, TMEM63C, TMEM71, TMEM86A, TMEM92, TMIGD2, TMIGD3, TMSB4X, TNF, TNFAIP3, TNFAIP8, TNFRSF11A, TNFRSF13B, TNFRSF13C, TNFRSF17, TNFRSF18, TNFRSF1B, TNFRSF8, TNFRSF9, TNFSF12, TNFSF13, TNFSF13B, TNFSF18, TNFSF8, TNFSF9, TNIP3, TNS4, TOGARAM2, TOR4A, TOX, TRAF1, TRAF3, TRAF3IP3, TRAFD1, TRAT1, TREM1, TREM2, TREML2, TREML4, TRERF1, TRIM21, TRIM22, TRIM40, TRIM69, TRPA1, TRPM2, TRPS1, TRPV2, TSKS, TSPAN32, TXK, TXLNB, TYMP, TYROBP, UBASH3A, UBASH3B, UBD, UBE2D1, UBE2L6, UCP2, UNC13D, USB1, UTS2, VAV1, VCAM1, VENTX, VILL, VMO1, VNN2, VSIG4, VSIR, WARS1, WAS, WDFY2, WDFY4, WIPF1, WNT10A, WNT10B, XCL1, XCL2, XCR1, XIRP1, YBX3, ZAP70, ZBED2, ZBP1, ZBTB32, ZC3H12D, ZEB2, ZNF185, ZNF215, ZNF267, ZNF385A, ZNF586, ZNF683, ZNF831
Column: Table2.xlsx-Table_S2-1-Unnamed_8; Table2.xlsx-Table_S2-1-Unnamed_9

Genes (75): AK9, AKIRIN2, ASF1A, ATG5, C6orf120, CCNC, CD164, CDC40, CDC50A, CEP43, CEP57L1, DCBLD1, DCPH1, DYNLT1, FAM120B, FBXL4, FIG4, FUCA2, GINM1, GOPC, HBS1L, HDAC2, HINT3, IBTK, KATNA1, LMBRD1, LTV1, LYRM2, MAN1A1, MAP3K7, MDN1, MRPL18, MTO1, MTRF1L, NUS1, ORC3, PCMT1, PDCD2, PEX3, PGM3, PHF10, PPIL4, PREP, QRSL1, RARS2, REPS1, RMND1, RNF146, RNGTT, RSPH3, RWDD2A, SEC63, SERINC1, SLC35A1, SLC60A2, SMIM8, SNX14, SNX3, SNX9, SYNCRIP, TAB2, TBPL1, TCP1, TFB1M, TMEM181, TMEM242, TRMT11, TSPYL1, TSPYL4, UBE2J1, UFL1, VTA1, WTAP, ZBTB24, ZUP1
Column: Table2.xlsx-Table_S2-1-Unnamed_10; Table2.xlsx-Table_S2-1-Unnamed_11

Paper: PMC11649653 (part 4 of 19)
